Source: Rummagene, which extracts columns of genes from supplementary tables. Genes are given as human symbols even where the study used another organism, and not in the table's order.

Genes (12): CXCL9, CD163, PIGR, CD8A, CCL19, CD4, LRG1, CD79A, IRF4, MUC1, TCF21, CR2
Column: fimmu-12-654660.nxml--Unnamed_0
Caption: verification using the training cohort of 125 patients according the Cox regression analysis ( **Table 2**)  Univariate Cox regression analysis of prognostic factors in the training cohortIL-16CCL19IRF4MUC1CXCL9TCF21PIGRCD79ALRG1CR2CD4CTCD4PTCD8ITCD8PTCD163

Genes (8): CR2, LRG1, IRF4, MUC1, CD79A, PIGR, CXCL9, TCF21
Column: DataSheet_1.docx-0-Gene
Caption: center with 60 patients. The details of the data processing are shown in the **Supplementary Method**  Click here for additional data file

Genes (7): CD79A, TCF21, CD4, LRG1, CCL19, PIGR, MUC1
Column: DataSheet_1.docx-1-Signatures
Caption: center with 60 patients. The details of the data processing are shown in the **Supplementary Method**  Click here for additional data file

Genes (150): AQP3, PYHIN1, CFHR1, CXCL11, VTCN1, CRTAM, GPR15, MS4A1, PIGR, RBP4, AOC1, CCL19, CD8B, MUC6, APCS, TCF21, ICAM1, IL32, MYO10, CXCL10, CD79B, UBASH3A, SH2D1A, CCL20, IKZF1, FCGR2B, CD3G, LYZ, IL16, FLT3, REG1B, CD79A, CD3D, PITX2, HLA-DQA1, ADORA1, CTLA4, MZB1, UNC13D, LOX, MST1R, IKZF3, CD180, GBP1, CRISPLD2, PLEK, TNFRSF17, IFITM1, PTPN22, IL2RG, TNFRSF10D, CD3E, CCR4, S100A8, TNFRSF13B, CXCL9, YAP1, CCR5, CD70, MUC5B, SFRP2, IL6, ANPEP, TRAT1, CRIPTO, ZAP70, LTF, LY9, PLA2G1B, S100A12, CCR2, ICOS, IL12B, LCK, ONECUT1, TRIM29, ARG1, CHIA, APOA2, SIT1, SLC7A9, CCL5, FCRL1, IL7R, IFNG, THEMIS, BTNL8, CCL17, FASLG, LY75, LRG1, SLAMF6, ANXA1, MUC1, SERPING1, JCHAIN, LAX1, KRT6A, IL4R, IGLL5, OPRK1, INAVA, CLDN1, GBP5, CR2, TIGIT, IL20, ZNF385A, AZGP1, FCRL3, HOXA5, SLAMF7, MT1G, IRF8, FPR2, ITK, GYPC, TNFRSF1B, ZBP1, SELL, CNR1, LGALS3, AIM2, HOXA3, IRF4, ITM2A, S100P, SP7, COL17A1, S100A14, SIRPG, BLK, CCL21, CFHR4, IL1RAP, IFITM2, PLA2G2D, IFI44L, PADI2, SELE, PLA2G10, CLEC2B, HOXB6, BPIFA1, VCAM1, CSF3, C8A, POU2AF1, SEMA3C, CD5
Column: DataSheet_1.docx-3-Table_S4_Differential_gene_expression_analysis_of_150_immune_gene_in_GSE98894_dataset
Caption: center with 60 patients. The details of the data processing are shown in the **Supplementary Method**  Click here for additional data file

Genes (75): ADORA1, FPR2, IFI44L, TCF21, HLA-DQA1, SIT1, LY9, ANPEP, CD3G, CSF3, GBP5, CLDN1, COL17A1, YAP1, ZNF385A, PYHIN1, MUC6, POU2AF1, UBASH3A, SEMA3C, PITX2, IL20, IFITM2, CXCL10, FCRL1, CD3E, PLA2G2D, CD3D, TRAT1, LTF, UNC13D, CCL21, IL16, IFITM1, CD79A, MST1R, IL4R, BTNL8, PLA2G10, CFHR4, CRTAM, APOA2, FLT3, SFRP2, FCRL3, ITM2A, ARG1, IRF8, CR2, BLK, IRF4, SERPING1, BPIFA1, CD79B, IL2RG, CCR4, CXCL9, CLEC2B, LGALS3, ITK, IFNG, MUC1, PIGR, ONECUT1, SLAMF6, OPRK1, AOC1, LY75, S100A14, HOXB6, C8A, CHIA, LRG1, CCL19, TNFRSF1B
Column: DataSheet_1.docx-4-GeneName
Caption: center with 60 patients. The details of the data processing are shown in the **Supplementary Method**  Click here for additional data file

Genes (75): PTPN22, CCR2, LYZ, S100P, MT1G, IL7R, SP7, TNFRSF17, SELE, THEMIS, CRISPLD2, SELL, SLAMF7, CD8B, ICOS, HOXA3, LOX, SH2D1A, CCL20, FASLG, CNR1, ICAM1, HOXA5, MZB1, TNFRSF10D, CD180, CD5, TNFRSF13B, IL32, CCL17, TIGIT, GBP1, AIM2, PLA2G1B, TRIM29, IL12B, S100A12, RBP4, CFHR1, MYO10, IKZF1, S100A8, PADI2, SIRPG, IKZF3, CCL5, VTCN1, GPR15, KRT6A, VCAM1, APCS, CCR5, LCK, CTLA4, MS4A1, REG1B, IL1RAP, SLC7A9, PLEK, IL6, LAX1, ZBP1, ANXA1, IGLL5, CRIPTO, INAVA, MUC5B, AZGP1, AQP3, CXCL11, GYPC, CD70, ZAP70, FCGR2B, JCHAIN
Column: DataSheet_1.docx-4-GeneName_1
Caption: center with 60 patients. The details of the data processing are shown in the **Supplementary Method**  Click here for additional data file

Paper: PMC8102869
